Paper: PMC11928563
Source: Rummagene, which extracts columns of genes from supplementary tables. Genes are given as human symbols even where the study used another organism, and not in the table's order.

Column: 42003_2025_7844_MOESM3_ESM.xlsx-Sheet_11_Figure_8d-Unnamed_5
Genes (80): AKR7A3 ALB ANXA11 ANXA2 APOE BIRC5 BTN3A3 CCNA1 CCND1 CCNE2 CD38 CD55 CDC42EP2 CIP2A COL10A1 COL2A1 CT45A10 CT45A3 CT45A5 CTAG1A CTAG2 CTSD CTSH CWC27 EIF4A3 EPB41 FGA FKBP4 FOS FXYD5 GALNT11 GALNT2 GALNT3 GRINA H2BC13 H2BC9 H3C1 HDAC3 HSPA1B ID1 IGF2BP1 IGF2BP2 JUN KIF2C KRAS KRT20 MAGEA1 MAGEA10 MAGEA4 MAGEC2 MMP3 MTDH MUC15 MUC20 MUC7 N4BP2L2 NPM1 NRP2 PHF20 PLOD3 POMC PSG2 RBM38 RPA2 RPH3AL RPL18 RPS15A RSPH1 S100A7 SEC61B SQSTM1 SRC ST6GALNAC1 TOB2 TP53 TPM1 TRIP4 UTP14A VCL VIM
